Paper: PMC6756141
Gene lists read by software from the paper's tables and supplementary files (Rummagene). Names were converted to human gene symbols, whatever the organism studied; row order is not kept.

Column: peerj-07-7728-s004.docx-0-Gene; peerj-07-7728-s005.xlsx-Expression_of_target_gene-Unnamed_2
Caption: binding sites between miR-10b-5p and target genes in breast cancer were illustrated in supplemental **Table S2**  Interactions between miR-10b-5p and target mRNAs  Click here for additional data file
Genes (5): BIRC5 E2F2 FOXM1 KIF2C MCM5
